Gene lists read by software from the paper's tables and supplementary files (Rummagene). Names were converted to human gene symbols, whatever the organism studied; row order is not kept.

Genes (12): CPS1, CYP3A4, ARG2, OTC, POR, CYP2B6, SLC10A1, MT-CYB, ARG1, NR1I2, NR0B2, HNF4A
Column: pone.0193664.s001.doc-0-Gene
Caption: were normalized for 18S ribosomal RNA. Primer sequences and amplicon sizes are given in **S1 Table**  Primers used in the RT-qPCR and amplicon size.(DOC)  Click here for additional data file

Genes (11): ARG2, ARG1, NR0B2, CYP2B6, CPS1, HNF4A, POR, NR1I2, SLC10A1, CYP3A4, MT-CYB
Column: pone.0193664.s002.doc-0-Gene
Caption: samples of two female patients aged 40 and 41 years undergoing liver resection, in **S2 Table**  Transcript levels of genes in HepaRG cultures as a % of human livers.(DOC)  Click here for additional data file

Genes (6): OTC, NR1I2, HNF4A, ARG1, NR0B2, CPS1
Column: pone.0193664.s003.doc-0-ID
Caption: female patients aged 40 and 41 years undergoing liver resection, in S2 Table and **S3 Table**  Transcript levels of genes in C3A cultures as a % of human livers.(DOC)  Click here for additional data file

Paper: PMC5908182
